Gene lists read by software from the paper's tables and supplementary files (Rummagene). Names were converted to human gene symbols, whatever the organism studied; row order is not kept.

Genes (353): A2M, ACOD1, ACP5, ACSL1, AKR1A1, AKR1B1, ALDH1A1, ANPEP, ANXA2R, APEX1, APOBEC3A, APOC1, APOE, AQP9, AREG, ARF6, ARHGDIB, ARL4C, ATF3, ATF5, ATP13A3, ATP2B1, AXL, BACH1, BAZ1A, BCL2A1, BIRC3, BTG1, BTG2, C1QA, C1QB, C1QC, C1orf54, C3, CALR, CALU, CANX, CARD16, CCL18, CCL2, CCL20, CCL3, CCL3L1, CCL4, CCL4L2, CCL7, CCL8, CCR1, CCRL2, CD14, CD300E, CD44, CD48, CD55, CD69, CD72, CD81, CD86, CD9, CD93, CDKN1A, CEBPB, CEBPD, CES1, CFLAR, CFP, CHCHD10, CIAO2A, CKAP4, CLEC4E, CLEC5A, CLU, CMPK2, CORO1A, COTL1, COXFA4L3, CPM, CSF1R, CSF3R, CST3, CST7, CXCL1, CXCL10, CXCL11, CXCL2, CXCL3, CXCL8, CYB5A, CYP1B1, CYP27A1, DAB2, DCXR, DDX60L, DEFB1, DNAAF1, DRAM1, DSE, DUSP1, DUSP2, DUSP6, DYNLT1, EHD1, ELF1, ENTPD1, EREG, ETS2, FABP4, FABP5, FBP1, FCN1, FFAR2, FGL2, FLOT1, FMNL1, FN1, FOLR3, FOS, FOSB, FPR1, FPR2, FPR3, G0S2, GADD45B, GBP1, GCA, GCH1, GCHFR, GK, GM2A, GPNMB, GPR183, GPR84, GRAMD1A, GSN, H3-3A, H3-3B, HBEGF, HCK, HERC5, HES4, HEXA, HEXB, HIF1A, HMGN2, HPSE, HSD17B4, HSP90B1, HSPA1A, ICAM1, IDH1, IDO1, IER2, IER3, IFI16, IFI27, IFI30, IFIT1, IFIT2, IFIT3, IFITM1, IFITM2, IFITM3, IFNGR2, IL1B, IL1R2, IL1RN, INSIG1, IRAK2, IRF7, ISG15, ISG20, JAK1, JUNB, JUND, KDM6B, KLF2, KLF4, KLF6, KYNU, LAG3, LCP2, LDHB, LGALS3BP, LGMN, LILRA2, LILRA5, LILRB1, LILRB2, LILRB3, LIPA, LITAF, LMNA, LMNB1, LRPAP1, LTA4H, LYN, LYZ, MAFB, MARCKS, MARCKSL1, MARCO, MCEMP1, MCL1, MDH1, MGLL, MGST3, MMP14, MNDA, MPEG1, MRC1, MS4A4A, MS4A7, MSR1, MT2A, MX1, MX2, MXD1, MYL12A, MYO1G, NAMPT, NBN, NCEH1, NCF1, NFE2L2, NFKB1, NFKB2, NFKBIA, NFKBIZ, NINJ1, NLRP3, NPM1, NR1H3, NRP2, NUCKS1, NUCLEOLIN, NUPR1, OLR1, P2RX7, PDE4DIP, PDIA4, PEBP1, PFKFB3, PHLDA2, PIK3AP1, PIM1, PIM3, PLAC8, PLAUR, PLD3, PLD4, PLEK, PLTP, PMP22, PNP, PNRC1, PPDPF, PPIF, PPP1R15A, PPT1, PRELID1, PSTPIP2, PTGS2, PTMS, PTPRE, RBP4, RETN, RGS1, RGS2, RHOB, RIGI, RILPL2, RIN2, RIPOR2, RMDN3, RNASE1, RNASE2, RNASE6, RNF144B, RNF19B, RSAD2, S100A12, S100A4, S100A8, S100A9, SAMD9, SAMSN1, SAT1, SCD, SDS, SELL, SERPINB1, SERPINB9, SGK1, SLA, SLC25A37, SLC25A5, SLC2A3, SLC2A6, SLC38A6, SLC39A8, SLC43A2, SLCO2B1, SMCHD1, SNX10, SOCS1, SOCS3, SOD2, SPHK1, SPINT2, SPP1, SRGN, ST13, STMN1, STXBP2, TAGAP, TAOK1, TFRC, TGFB1, TGFBI, TIMP1, TLR2, TMED10, TMEM14C, TMEM176B, TNF, TNFAIP2, TNFAIP3, TNFAIP6, TNFAIP8, TNFRSF1B, TNFSF10, TNFSF13, TNIP1, TNIP3, TPM4, TRAF1, TREM1, TREM2, TRIB1, TSPAN4, TUBB, TYMP, UPP1, VAMP8, VAT1, VCAN, VMP1, VSIG4, WARS1, WTAP, ZC3H12A, ZFP36, ZYX
Column: 41422_2020_455_MOESM19_ESM.xlsx-Table_S10-Supplementary_Table_S10_List_of_novel_genes_along_the_RGS1_macrophage_lineage
Caption: Supplementary Table S10

Genes (266): ABI3, ACP5, ACTR3, ADAM19, ADTRP, AGTRAP, ALDOA, ANAPC11, ANKRD39, ANP32A, ANXA1, ANXA2, AP2S1, APOBEC3C, APOBEC3H, AQP3, ARPC1B, ARPC5, ATP1B3, ATP5F1C, ATP5IF1, ATP5MF, ATP5PB, ATP5PF, BANF1, BAX, BEX2, BOLA3, BTG3, C12orf75, CACYBP, CALM3, CAP1, CBX3, CCDC167, CCL3, CCL4, CCL5, CCR2, CCR6, CCR7, CD2, CD3D, CD3G, CD4, CD52, CD55, CD7, CD70, CD82, CDK6, CISD2, CKLF, CLIC3, CLTA, CMTM8, CNN2, CORO1A, CORO1B, COX17, COX6C, COX8A, COXFA4, CPNE7, CST7, CTLA4, CXCL13, CXCR3, CXCR4, CXCR6, CYC1, DBI, DNAJC15, DNPH1, DOK2, DUSP4, DYNLL1, DYNLT3, EIF1AY, EIF4EBP1, ELOC, ENO1, ERH, ERI1, ETFA, F2R, FKBP1A, FLT3LG, FXYD7, GALM, GCSAM, GDE1, GGCT, GK, GNAI2, GNLY, GPI, GTF3C6, GYG1, GZMA, GZMB, GZMK, HAVCR2, HDIP1, HDLBP, HINT2, HMGN1, HNRNPA3, HNRNPD, HNRNPLL, HOPX, HPRT1, HSBP1, ICAM2, ICOS, ID2, IDH2, IFNG, IFT25, IL10, IL21, IL7R, ITGA6, ITGAE, ITGB2, ITM2A, KLF2, LAIR1, LBH, LCP1, LDHA, LEF1, LGALS1, LGALS3, LIMA1, LIMS1, LMNA, LPAR6, LSM2, LSM3, LTB, LYST, MACROH2A1, MDH2, MIS18BP1, MRPL27, MRPL37, MRPL51, MRPL52, MRPS6, MT1E, MT1X, MTCH2, MYC, MYH9, MYL6B, MZB1, MZT2A, NAA38, NAA50, NABP2, NAP1L4, NDUFA6, NDUFAB1, NDUFB1, NDUFB3, NDUFB6, NDUFS6, NDUFV2, NHERF1, NKG7, NUDT21, NUDT5, PA2G4, PARK7, PARP1, PDCD1, PDCD4, PDE4B, PDIA6, PGAM1, PHLDA1, PKM, PLAAT4, PMVK, POLR2G, POLR2L, POMP, PPM1G, PPP1CA, PRDX1, PRDX2, PRELID1, PRF1, PSMA4, PSMA7, PSMB2, PSMB3, PSMB6, PSMC3, PSMD14, PSMD8, PTGER2, PTPN7, PYCARD, RAB11FIP1, RAB5IF, RAN, RAP1B, RBM17, RBM8A, RBPJ, RBX1, ROMO1, S1PR1, SASH3, SATB1, SCML1, SEM1, SESN3, SET, SFPQ, SH2D2A, SH3YL1, SIT1, SLAMF1, SLC1A4, SLC25A3, SLC27A2, SLC7A5, SLIRP, SMC3, SMS, SNRPB, SNRPC, SNRPD3, SNRPE, SNRPF, SNRPG, SOCS2, SPINT2, SRSF3, SYTL2, TAF4B, TAGAP, TALDO1, TCF7, TESC, TIMM8B, TMEM167A, TNFRSF18, TNFRSF1B, TOMM5, TPM4, TSHZ2, TXN, TXNDC17, TXNIP, UCP2, UQCRH, UQCRQ, VDAC1, VDAC3, WDR1, YWHAE, ZBTB32
Column: 41422_2020_455_MOESM16_ESM.xlsx-Table_S7-Supplementary_Table_S7_List_of_novel_genes_along_the_CD4_TH1_lineage
Caption: Supplementary Table S7

Genes (241): ABI3, ACAP1, ACTG1, ACTR3, AGTRAP, AHNAK, ALOX5AP, AOAH, AP3M2, APBB1IP, APOC1, ARHGAP18, ARHGAP9, ARID5B, ARL6IP5, ATP10D, BBC3, C1QA, C1QB, CALHM2, CAP1, CAPG, CCL3L1, CCL5, CCR7, CD101, CD2, CD244, CD28, CD38, CD3D, CD3E, CD3G, CD40LG, CD44, CD52, CD55, CD63, CD69, CD7, CD8A, CD8B, CD9, CD96, CD99, CDC42EP3, CEBPD, CKLF, CLDND1, CLIC1, COMMD8, CORO1A, CREM, CSF1, CST7, CTSW, CXCR3, CXCR4, CXCR6, CYLD, DHRS7, DNAJB1, DPP4, DSTN, DUSP1, DUSP2, EEF1B2, EPSTI1, EVL, FASLG, FLT3LG, FOS, FOSB, FRMD4B, FURIN, FXYD5, FYB1, GALNT6, GBP2, GPR171, GPR174, GPR25, GRAP2, GZMA, GZMB, GZMK, HCST, HERPUD1, HM13, HOPX, HSPA1A, ICAM2, ID2, IFI27, IFI44L, IFI6, IKZF3, IL16, IL2RB, IL7R, IRF7, ISG15, ISG20, ITGA1, ITGAE, ITGAL, ITGB7, ITM2A, ITM2C, JAML, JUNB, KLF2, KLF3, KLF6, KLRB1, KLRC1, KLRG1, LAIR1, LAT, LCP1, LDHA, LEF1, LGALS1, LGALS3, LGALS3BP, LIMD2, LITAF, LSP1, LTB, LYAR, LYST, M6PR, MAL, MATK, MCUB, MT2A, MX1, MX2, MYC, MYH9, NCOR2, NFKBIA, NFKBIZ, NHERF1, NOP53, NPDC1, NPM1, OCIAD2, OSTF1, P2RY8, PABPC1, PASK, PDE3B, PDE4B, PDE7A, PHF11, PIK3IP1, PIM2, PLAC8, PLEKHF1, PLSCR1, PPDPF, PPP1CA, PPP1R14B, PPP1R15A, PPP2R2B, PPP2R5C, PTGER2, PTPN22, PTPN6, PTPN7, PTPRC, PTTG1, RAC2, RALA, RASA3, RBL2, RBPJ, RESF1, REX1BD, REXO2, RGL4, RGS2, RHOB, RIPOR2, RNF167, RNF213, RUNX3, S100A4, S1PR1, SARAF, SASH3, SATB1, SCML4, SELL, SEPTIN1, SEPTIN7, SERP1, SGK1, SIT1, SKAP1, SLAMF1, SOCS3, SPN, SPRY1, SRSF7, STK17B, STOM, SYNE2, SYTL2, TAGAP, TBC1D10C, TCF7, TENT5C, TGIF1, THEMIS, TLE5, TMEM123, TMEM14C, TMEM273, TMX4, TNFAIP3, TNFRSF1A, TNFRSF25, TNFSF14, TNFSF8, TPM4, TRADD, TRAF3IP3, TRAT1, TRIM22, TSC22D3, TXK, TXNIP, UPP1, XCL1, XCL2, ZFP36, ZFP36L2, ZNF683, ZYX
Column: 41422_2020_455_MOESM14_ESM.xlsx-Table_S5-Supplementary_Table_S5_List_of_novel_genes_along_the_CD8_T-RM_lineage
Caption: Supplementary Table S5

Genes (483): A2M, ABCG1, ABHD5, ACO1, ACOD1, ACOT7, ACP5, ACSL1, ACTG1, ACTN4, ADISSP, ADM, ADTRP, AGRP, AIF1, AKR1A1, AKR1B1, AKR1C3, ALDH1A1, ALDH2, ALOX5, ALOX5AP, ANKRD22, ANPEP, AOC3, AP1S2, APEX1, APOBEC3A, APOC1, APOC2, APOE, AQP9, AREG, ARF6, ARHGDIB, ATF3, ATF5, ATP13A3, ATP1B1, ATP2B1, ATP5F1E, ATP6V1G1, B4GALT5, BACH1, BASP1, BAZ1A, BBLN, BCL2A1, BEST1, BHLHE41, BIRC3, BRI3, BSG, BTG1, BTG2, C1QA, C1QB, C1QC, C1orf162, CALHM6, CALM1, CALR, CALU, CANX, CARD16, CAT, CCL18, CCL2, CCL20, CCL3, CCL3L1, CCL4, CCL4L2, CCL7, CCL8, CCR1, CCRL2, CD14, CD300E, CD44, CD46, CD47, CD48, CD52, CD55, CD69, CD81, CD83, CD9, CD93, CDKN1A, CEBPB, CEBPD, CES1, CFD, CFLAR, CFP, CHCHD10, CIAO2A, CKAP4, CLEC4E, CLEC5A, CLU, CMPK2, COMT, CORO1A, COTL1, COXFA4L3, CPM, CREM, CSF3R, CTSC, CTSL, CXCL1, CXCL10, CXCL11, CXCL2, CXCL3, CXCL8, CYB5A, CYBB, CYP1B1, CYP27A1, CYRIB, DAB2, DCXR, DDX60L, DEFB1, DEK, DENND4C, DNAAF1, DRAM1, DSE, DST, DUSP1, DUSP2, DUSP6, DYNLT1, DYSF, EHD1, ELF1, ELOC, EMP1, EMP3, EPSTI1, EREG, ETS2, EVL, FABP4, FABP5, FBP1, FCGRT, FCN1, FFAR2, FGL2, FLOT1, FMNL1, FN1, FNIP2, FOLR3, FOS, FOSB, FPR1, FPR2, FYB1, G0S2, GADD45B, GAPDH, GBP1, GBP2, GBP4, GCA, GCH1, GCHFR, GDF15, GIMAP4, GK, GLDN, GM2A, GNB2, GNG5, GPD1, GPNMB, GPR183, GPR84, GPRIN3, GPX3, GRAMD1A, GRN, GSN, GYPC, H3-3A, H3-3B, HAMP, HBEGF, HCK, HDDC2, HERC5, HES4, HEXA, HEXB, HIF1A, HMGA1, HMGN2, HP, HPGD, HPSE, HSD17B4, HSP90B1, HSPA1A, ICAM1, IDH1, IDO1, IER2, IER3, IFI16, IFI27, IFI30, IFI44, IFI44L, IFIH1, IFIT1, IFIT2, IFIT3, IFITM1, IFITM2, IFITM3, IFNGR2, IL10RA, IL1B, IL1R2, IL1RN, IL4I1, INSIG1, IRAK2, IRF1, IRF7, ISG15, ISG20, ITGAX, ITM2B, JAK1, JAML, JUN, JUNB, JUND, KCTD12, KDM6B, KLF2, KLF4, KLF6, KYNU, LAP3, LCP2, LDHB, LGALS3BP, LGMN, LHFPL2, LILRA2, LILRA5, LILRB1, LILRB2, LILRB3, LILRB4, LIMS1, LIPA, LITAF, LMNA, LMNB1, LPL, LRP1, LRPAP1, LTA4H, LYN, LYZ, MACC1, MAFB, MARCKS, MARCKSL1, MARCO, MCEMP1, MCL1, MDH1, MDK, MGLL, MGST1, MGST3, MINK1, MLPH, MME, MNDA, MPEG1, MRC1, MS4A4A, MS4A6A, MS4A7, MSR1, MT2A, MX1, MX2, MXD1, MYH9, MYL12A, MYO1G, NAMPT, NBN, NCEH1, NCF1, NFE2L2, NFKB1, NFKB2, NFKBIA, NFKBIZ, NINJ1, NLRP3, NMB, NPM1, NR1H3, NRP2, NUCKS1, NUCLEOLIN, NUPR1, OLR1, OTUD1, P2RX7, PCBP1, PCOLCE2, PDE4B, PDE4DIP, PDIA4, PDLIM1, PEBP1, PECAM1, PFKFB3, PHLDA2, PHLDA3, PIK3AP1, PIM1, PIM3, PLA2G7, PLAAT3, PLAAT4, PLAC8, PLAUR, PLD3, PLEK, PLEKHO1, PLIN2, PLSCR1, PLTP, PNP, PNRC1, PPARG, PPDPF, PPIC, PPIF, PPP1R15A, PPT1, PRELID1, PSMB9, PSTPIP2, PTGS2, PTPRE, RAB5IF, RAC1, RALA, RBP4, REL, RETN, RGCC, RGL1, RGS10, RGS2, RIGI, RILPL2, RIN2, RIPOR2, RMDN3, RNASE2, RND3, RNF144B, RNF19B, RNF213, RSAD2, S100A12, S100A13, S100A4, S100A8, S100A9, SAMD9, SAMSN1, SAT1, SCD, SDS, SEC61G, SELL, SEPTIN11, SERPINA1, SERPINB1, SERPINB9, SERPING1, SGK1, SH3BGRL3, SLA, SLAMF7, SLC25A37, SLC25A5, SLC2A3, SLC2A6, SLC38A6, SLC39A8, SLC43A2, SLCO2B1, SMCHD1, SOCS1, SOCS3, SOD2, SPARC, SPHK1, SPN, SPP1, SQSTM1, SRGN, ST13, STAB1, STAC, STAT2, STMN1, STXBP2, SUB1, TAGAP, TAOK1, TAP1, TCF7L2, TFRC, TGFB1, TGM2, TGOLN2, TIMP1, TLR2, TMED10, TMEM14C, TMT1B, TNF, TNFAIP2, TNFAIP3, TNFAIP6, TNFAIP8, TNFRSF1B, TNFSF10, TNFSF13, TNFSF13B, TNIP1, TNIP3, TPM3, TPM4, TRAF1, TREM1, TREM2, TRIB1, TSPAN3, TSPAN4, TUBB, TXNIP, TYMP, UBB, UBC, UPP1, VAMP5, VAMP8, VAT1, VCAN, VMO1, VMP1, VSIG4, WARS1, WTAP, XAF1, ZC3H12A, ZEB2, ZFP36, ZFP36L1, ZYX
Column: 41422_2020_455_MOESM18_ESM.xlsx-Table_S9-Supplementary_Table_S9_List_of_novel_genes_along_the_alveolar_macrophage_lineage
Caption: Supplementary Table S9

Genes (466): ABI3, ACP5, ACTG1, ACTN4, ADGRE5, ADRB2, AGTRAP, AHNAK, ALYREF, ANK3, ANP32A, ANP32B, ANP32E, ANXA5, APOBEC3C, APOBEC3H, AQP3, ARHGAP15, ARID5A, ARL4A, ARPC2, ARPC3, ARRDC3, ASF1B, ASPM, ATAD2, ATAD5, ATP5MC2, ATP5MC3, ATP5MF, ATP5MG, ATP8B4, AURKB, BBC3, BCL2, BEX4, BIRC3, BIRC5, BLOC1S1, BRCA1, BTG1, BUB1, C12orf75, CALM3, CAP1, CAPG, CAPZB, CARHSP1, CCL3, CCL3L1, CCL4, CCL5, CCNA2, CCNB1, CCNB2, CCND3, CCR7, CD27, CD38, CD3D, CD40LG, CD5, CD52, CD55, CD63, CD69, CD70, CD74, CD84, CD8A, CD99, CDC14A, CDC20, CDCA2, CDCA5, CDCA8, CDK1, CDKN3, CDT1, CENPE, CENPF, CENPH, CENPM, CENPN, CENPU, CENPW, CEP55, CHCHD2, CHD7, CHEK1, CISH, CITED2, CKAP2, CKAP2L, CKLF, CKS1B, CKS2, CLIC1, CLSPN, CMPK2, CNN2, CORO1A, COTL1, COX4I1, COX6A1, COX6B1, COX6C, COX7A2, COX8A, CSRNP1, CTLA4, CTSC, CTSD, CXCR4, CYB561, DBI, DDX5, DEK, DGKA, DHFR, DHRS3, DLGAP5, DNAJB1, DNAJC15, DOCK5, DTL, DTYMK, DUSP1, DUSP2, DUSP4, DUT, DYNC2I2, DYNLL1, DYNLT3, EEF1B2, EIF1AY, EIF2S2, EIF4A2, ELOB, ENO1, ENTPD1, EPSTI1, ERI1, EZH2, FABP5, FANCI, FBXL8, FCGR3A, FCMR, FEN1, FGFBP2, FIBP, FLT3LG, FOS, FOSB, FXYD5, GADD45B, GALNT2, GAPDH, GCNT1, GIMAP1, GIMAP4, GIMAP5, GIMAP7, GINS2, GNLY, GNPTAB, GPR155, GPR171, GPR183, GSTP1, GTSE1, GZMA, GZMB, GZMH, GZMK, H1-3, H1-5, H2AC11, H2AC12, H2AC13, H2AC14, H2AC16, H2AC17, H2AC4, H2AX, H2AZ1, H2AZ2, H2BC9, H3-3A, H3C10, H3C2, H3C3, H3C7, H3C8, H4C3, HAVCR2, HCST, HELB, HELLS, HINT1, HINT2, HIRIP3, HJURP, HMGB1, HMGB2, HMGB3, HMGN2, HMMR, HOPX, HPGD, HSP90AA1, HSPD1, ICAM2, IDH2, IFI27, IFI27L1, IFI27L2, IFI44, IFI44L, IFI6, IFIH1, IFIT1, IFIT2, IFIT3, IFIT5, IFNG, IL4R, IL7R, IRF2BP2, IRF7, ISG15, ITGA1, ITGB1, ITGB2, JPT1, JUNB, KCNA3, KDSR, KIF11, KIF14, KIF15, KIF23, KIF2C, KIFC1, KLF2, KLF3, KLF6, KLRB1, KLRC1, KLRG1, KNL1, LAG3, LAMP3, LCP1, LDLRAP1, LEF1, LGALS1, LGALS3, LIG1, LMNB1, LPIN2, LSM5, LSP1, LSR, LTA, LTB, LY9, LYAR, LYST, MAD2L1, MAD2L2, MAL, MCM2, MCM4, MCM5, MCM7, MGAT4A, MKI67, MKRN1, MND1, MRPL54, MSN, MT1E, MT1F, MT1G, MT1X, MTHFD1, MTHFD2, MX1, MX2, MXD3, MYBL2, MYC, MYL6, MYL6B, NAA38, NAP1L1, NCAPG, NCAPH, NDUFB1, NDUFB3, NDUFS8, NELL2, NFKBIA, NKG7, NME2, NOP53, NT5C3A, NUB1, NUDT1, NUF2, NUSAP1, OASL, ODF2L, ORC6, PARP8, PASK, PCLAF, PCNA, PDCD4, PDE4B, PDLIM7, PFN1, PGD, PHF1, PHF19, PHGDH, PHLDA1, PIK3IP1, PIK3R1, PIM2, PKMYT1, PLAAT4, PLAC8, PLCG2, PLK1, PLK3, PNPT1, PNRC1, PPDPF, PPM1K, PPP1CA, PPP1R15A, PSAT1, PSMA4, PSMB10, PSMB9, PSME2, PTGER2, PTMS, PTPN22, PTTG1, RAB27A, RACGAP1, RAD51AP1, RAN, RASA3, RBBP8, RBPJ, RGS10, RGS2, RHOB, RIGI, RIPOR2, RNASET2, ROMO1, RPA3, RRM1, RRM2, RSAD2, S100A4, S1PR1, SAMD9, SAMHD1, SARAF, SAT1, SCML4, SELL, SEM1, SEPTIN7, SERPINB1, SESN3, SGO1, SH3BGRL3, SH3YL1, SHFL, SIRPG, SIT1, SKA1, SLC25A5, SLC27A2, SLC2A3, SMC2, SMC3, SMC4, SNRNP25, SNRPF, SNRPG, SNRPN, SOCS1, SOCS2, SOCS3, SPC25, SPINT2, SPOCK2, SRP14, SRSF3, SRSF7, STMN1, STOM, SUB1, TAB2, TAGAP, TC2N, TCEA1, TCF7, TGIF1, THEM4, TIMD4, TIMELESS, TIMP1, TK1, TLE4, TMEM106C, TMEM123, TMEM243, TNFRSF25, TNFSF8, TOP2A, TPI1, TPM4, TPX2, TRADD, TRANK1, TRAT1, TRIM22, TROAP, TSC22D3, TSPYL2, TUBA1A, TUBA1B, TUBB, TXK, TXN, TXNDC17, TXNIP, TYMS, UBE2C, UBE2T, UCP2, UHRF1, UPP1, UQCRH, UQCRQ, UTRN, WARS1, WDR1, ZBP1, ZBTB20, ZFP36, ZFP36L1, ZFP36L2, ZNF683, ZNFX1, ZWINT
Column: 41422_2020_455_MOESM15_ESM.xlsx-Table_S6-Supplementary_Table_S6_List_of_novel_genes_along_the_CD8_TEX_lineage
Caption: Supplementary Table S6

Genes (110): ABI3, ACTN1, ACTR3, ADAM19, ADTRP, AHNAK, ANXA2, APOBEC3C, APOBEC3H, ARHGAP18, ASB2, BCL2L1, BEX2, C12orf75, CAP1, CAPG, CCL20, CCL4, CCL5, CCR2, CCR6, CCR7, CD244, CD3D, CD3G, CD40LG, CD52, CD55, CD6, CD63, CD7, CD82, CKLF, CPNE7, CST7, CTSH, CXCR3, CXCR4, CXCR6, DOK2, DYNLL1, EFHD2, EML4, FXYD5, GPR25, GYG1, GZMA, GZMB, GZMH, HOPX, ICAM2, ID2, IFNG, IL17A, IL17F, ITGA4, ITGAE, ITGB2, ITM2C, JAML, KLF2, KLRB1, LBH, LCP1, LEF1, LGALS1, LGALS3, LMO4, MAL, MIS18BP1, MSC, MYC, MYH9, NCOR2, NHERF1, NKG7, PASK, PDCD1, PDE3B, PHLDA1, PLAAT4, PLEKHF1, PNP, PPP1CA, PRF1, PSTPIP1, PTPN7, PYCARD, RBPJ, RGS16, RORC, S1PR1, SASH3, SEPTIN11, SESN3, SIT1, SLAMF1, SYTL2, TAF4B, TCF7, THEMIS, TIGIT, TNF, TNFRSF1B, TNFSF14, TPM4, TSHZ2, TUBA4A, YWHAQ, ZFP36L1
Column: 41422_2020_455_MOESM17_ESM.xlsx-Table_S8-Supplementary_Table_S8_List_of_novel_genes_along_the_CD4_TH17_lineage
Caption: Supplementary Table S8

Paper: PMC8027624
